Gene lists read by software from the paper's tables and supplementary files (Rummagene). Names were converted to human gene symbols, whatever the organism studied; row order is not kept.

Genes (484): A2ML1 ABAT ABCD2 ABL1 ABTB3 ACAA1 ACAD9 ACER2 ACOT8 ACSBG2 ACSM5 ACTA1 ACYP2 ADAM19 ADAMTS17 ADAMTS2 ADCY2 ADGRA1 ADIPOR2 ADRM1 ADSS1 AGFG1 AGL AHCY AHSA1 AHSG AIMP2 AKT3 ALDH1L2 ALDH4A1 ALKBH5 ALPK3 AMFR ANGPTL1 ANKRD1 ANKZF1 ANOS1 ANP32B ANTXR1 AP2M1 APP AQP3 AR ARFGAP2 ARHGAP40 ARHGAP42 ASAP2 ASB10 ASB13 ASB18 ASIC1 ASXL3 ATAD2B ATG14 ATG2B ATL1 ATP5F1C ATP9A ATXN10 AURKAIP1 B4GALT2 BANP BCHE BCL9 BCLAF1 BICD1 BNC2 BRCA2 C1QTNF4 CAB39L CACNA2D2 CACNB2 CACNG1 CACNG5 CADM1 CAND2 CARS1 CCDC171 CCND1 CDC14A CDH15 CDH20 CDK19 CDO1 CELSR1 CGN CHN1 CHRNG CHST1 CHTF8 CIAPIN1 CIRBP CKAP2 CLCN1 CLEC19A CLIC5 CMTM3 CNMD CNN3 CNOT8 COCH COL11A1 COL12A1 COL14A1 COL23A1 COL4A2 COL5A1 COL6A1 COPS8 CORO6 COX6A1 CPAMD8 CPQ CRABP2 CREB3L1 CRTAP CSRP3 CTNNA1 CTNNB1 CTNNBIP1 CWC15 CWH43 CYBRD1 CYP7B1 DACT1 DCLRE1A DCX DDX4 DES DKK3 DNAJA1 DNASE1L3 DNER DNM1L DNMT3B DOCK1 DOCK3 DOK6 DPP10 DPP6 DPYSL4 DST DTNA DUSP26 DUSP29 DYNC1H1 DYNC1I1 EBF1 EBF2 EBF3 ECRG4 EDEM2 EEF2 EFNA2 EFNA5 EGFL6 EHD3 EIF4A3 EIF4G2 EMC3 ENPP4 ENPP6 EPHA3 EPHB1 EPHB2 EPN3 ERBB3 ETS1 EWSR1 EYA1 FAAP100 FAM13A FAM20A FBLN5 FBN2 FBP2 FCHSD2 FDPS FGF12 FGFRL1 FHIP2A FKBP1A FNDC1 FNDC3A FNDC5 FOXN3 FOXO3 FRY FUNDC2 GABBR2 GABRP GADL1 GALNT18 GANC GAPDH GATM GBA2 GFRA4 GGT7 GORASP2 GOT2 GPC1 GPD2 GPI GPM6B GRAMD2B GRM7 GSK3B HBZ HCFC2 HDGFL2 HERC4 HIF1AN HMGA2 HMGN2 HS6ST1 HSDL2 HSPA12A HSPB2 HTR2C HYCC1 HYKK IDE IFT172 IFT81 IGF2BP1 IGFBP2 IGFBP5 IGSF11 IL17RD ILK ILRUN ING3 IRF2 ISM2 ITM2C JAG2 JPH1 KAZALD1 KCNJ5 KCNJ8 KCTD15 KERA KIF15 KPNA6 LAMA2 LAMC1 LARP1B LGI2 LMBRD1 LMBRD2 LMOD2 LONRF3 LRIG1 LRP11 LRRC28 LRRC49 LSAMP LSM1 LSM10 LSM14B LUZP1 MACROH2A2 MAGI3 MAL MAP2K5 MAPRE3 MARCHF6 MAT1A MATCAP2 MBD3 MCAM MCM5 MDH2 MED13L MEX3A MFAP2 MMP15 MMP2 MMP24 MOCOS MRPL2 MSANTD1 MSH6 MSS51 MTA3 MTMR14 MTSS1 MYBPC1 MYCBP2 MYL1 MYL10 MYL2 MYO10 MYOM3 NAMPT NAPEPLD NCOA1 NDUFB10 NDUFS2 NEGR1 NET1 NF1 NFE2L1 NFKBIA NFYC NHSL1 NID2 NIT2 NKD1 NKIRAS1 NMRK2 NPEPL1 NPR2 NR2F1 NRDC NRG1 NRP2 NTAN1 NTRK2 OGT OLFM3 OLFML2A OLFML3 OPCML P4HA3 PACSIN3 PCSK1 PDE7B PFKFB4 PFN2 PGAM1 PGM1 PHGDH PHKA1 PI15 PIGT PKM PKP2 PLPP6 PLSCR5 POF1B POGLUT2 POLR2B POPDC1 PPIB PPM1J PPP1R1C PPP2R2B PPP6R3 PREP PRIMA1 PRKAB2 PRKACB PRKG1 PRMT8 PRPS2 PRRX1 PSMC5 PSMC6 PSMD2 PSMD4 PSMD6 PSMD7 PTGER3 PTGFRN PTH1R PTP4A2 PTPRS RAB11FIP4 RAD52 RALGPS2 RARB RB1 RBM26 RECK RFTN2 RGMB RHOQ RLIG1 RNF122 RPL15 RPL3L RPSA RSF1 RUNX1T1 SARM1 SDC3 SDK1 SDK2 SEH1L SELENOO SENP5 SETBP1 SFRP1 SGCD SH3GL3 SH3KBP1 SH3PXD2A SIL1 SKI SLC16A12 SLC16A2 SLC16A6 SLC25A4 SLC2A12 SLC35F1 SLC5A1 SLC75A1 SLC9A2 SLCO5A1 SLN SMARCA1 SMC5 SMIM15 SMPX SMYD4 SNCAIP SNX7 SOS1 SOX13 SPRED2 SPRY2 SRSF6 ST3GAL2 ST7 STAG2 STARD8 STK3 SUFU TAFA5 TARS3 TBP TEAD1 TEAD4 TENT5B THBS4 THOP1 TMEM131L TMEM132C TMEM18 TMEM26 TMEM263 TMEM62 TMF1 TMOD1 TMOD4 TNMD TNNT3 TNRC18 TOMM70 TPST1 TRABD2B TRDMT1 TRIM13 TRIM36 TSC22D1 TUBB TUBGCP3 TWF1 UBAC1 UBE2A UBE2D2 UBE2E2 UBR2 UCP3 UHRF2 UNC13B UNC45A UQCRQ USP14 USP16 USP24 VEGFA WASHC5 WBP4 WDR36 WIPI1 WIPI2 WNT5A XPR1 YME1L1 ZBTB34 ZFYVE1
Column: Table_4.xlsx-D56VSE17_mRNA-Unnamed_10

Genes (334): AACS ACAA2 ACAD11 ACADL ACADS ACAT1 ACO2 ACSF3 ACSS2 ACVR2B ADAM12 ADAMTSL5 ADCY2 ADGRA1 ADPRHL1 AFF4 AHSG AKR1D1 ALAD ALKBH5 ALPK3 AMOTL1 ANGPTL2 ANK2 ANP32E ANXA7 APPL2 AR ARFGAP2 ARHGAP25 ARHGEF10 ARHGEF26 ARL5B ASB10 ASIC1 ATG14 ATP5F1C ATP8B2 B2M BAIAP2L1 BCHE BRCA2 BRF1 BTF3L4 CACNA2D2 CADM1 CARS1 CASQ2 CAV1 CAV2 CCDC198 CCND1 CCPG1 CD109 CD74 CD9 CDCA7L CDK2 CDYL2 CENPA CEP131 CEP70 CERS5 CFAP100 CHDH CHP1 CHST10 CKAP2 CKAP4 CLDN19 CLEC19A CLIC5 CLN6 COCH COL12A1 COPS5 COX6A1 CPE CRKL CRTAP CSRP3 CSTF3 CWC15 CXCL12 CYBRD1 DBNDD2 DCN DDHD1 DEPDC1 DEXI DHRS7 DKC1 DNAJC12 DTYMK DUSP15 EBF2 EDIL3 EDNRA EEF2 EFCAB5 EIF4G2 EML4 EPHA5 ERBB3 ESF1 ETFDH FAAP100 FABP3 FABP5 FAM114A2 FAM13A FAM171A1 FAM20A FBLN5 FBP2 FDXACB1 FEN1 FGF18 FGFRL1 FMOD FNDC1 FNDC5 FOXO1 FUNDC2 G3BP1 GABRA1 GALK2 GATM GIT1 GMPR GNG5 GPT2 GPX8 GRM7 GUK1 GXYLT2 H1-0 HADHB HERPUD2 HHEX HIBADH HIF1AN HLA-DMA HMGB1 HMGB2 HNRNPH1 HOMER3 HPF1 HSDL2 HSPB2 IFT172 IFT81 IGF2BP1 IGSF11 IRF9 ITGB2 ITM2C JMJD6 JPH3 JUN KCTD20 KDM1A KIF18B KLHDC8A LAPTM5 LARP1 LARP4B LCP1 LCP2 LHFPL2 LLGL2 LMAN1 LMNB2 LMOD2 LONRF3 LRP11 LRRC17 MACROH2A2 MAP3K4 MAP3K8 MAPRE2 MCPH1 ME1 MED9 MEF2C MEMO1 MEX3A MIER1 MIX23 MKX MMP24 MPPE1 MRPL15 MRPS23 MSS51 MTCL1 MTFR1L MYBPC1 MYL2 MYO1F MYO9A MYOZ2 MZT1 NCLN NDUFV2 NECAP1 NEXN NMD3 NME7 NNT NR2F2 NRGN NSFL1C NT5C3B NTRK3 NUCLEOLIN ODF2 OGN OPTN P4HA1 PAK1 PALMD PAPSS2 PCDHGC3 PDE4D PECR PFKFB3 PGAM1 PGM1 PGM2L1 PHC1 PHKG1 PIK3R5 PITPNB PKD2 PKM PLBD1 PLCB4 PLOD2 PLXNC1 PPM1J PPP1R13B PPP1R14C PRKAB2 PRKAR1B PRKCQ PRPS2 PSTPIP1 PTGER3 PTGR2 PTPDC1 PTPN6 RAB5B RAD21 RASAL2 RBBP7 RBM22 RCN1 RCSD1 RD3L RFC5 RHAG RHOQ RPL24 RPL3 RPL3L RPS15 RPS2 RPS24 RPSA RRM2B RTN4 RUNX1T1 SAMM50 SEMA6D SETBP1 SFRP5 SGCG SLC16A10 SLC19A1 SLC25A39 SLC7A5 SMC3 SMOX SMPD1 SMPX SNRNP40 SNRPB2 SNRPG SNTB1 SPATA46 SPI1 SRSF7 ST6GALNAC5 STK17A SYNPR TBC1D14 TEAD4 TECRL THBS4 THOC2 TM6SF1 TMEM164 TMEM182 TMOD1 TNMD TNNI2 TNNT3 TNRC18 TPM2 TPM3 TPPP TRAF4 TRIM36 TRIM63 TRMT6 TSPAN15 TTL TTYH2 UBE2D3 UQCRC1 USP1 USP16 VIPR2 VSTM4 WDR41 WIPF1 WIPI1 WNT5A XPR1 YKT6 YWHAB YWHAQ ZNF423
Column: Table_4.xlsx-D98VSD1_mRNA-Unnamed_10

Genes (1853): A2ML1 AACS AARS2 AATF ABCA2 ABCC4 ABCE1 ABHD2 ABHD5 ABRAXAS1 ACAT1 ACAT2 ACER2 ACO1 ACOT11 ACOT8 ACSF2 ACSF3 ACSL3 ACTA1 ACTB ACTC1 ACTL6A ACTN2 ACTR2 ACTR3 ACVR2A ACVR2B ADAM10 ADAM12 ADAM19 ADAMTS17 ADAMTS20 ADAMTS3 ADAMTS5 ADCK2 ADCY2 ADCY8 ADD1 ADGRA1 ADGRA2 ADGRD1 ADIPOR2 ADK ADORA1 ADPGK ADPRH ADRM1 ADSS1 AFTPH AGBL5 AGFG1 AGL AGPAT3 AGTPBP1 AHCY AK2 AK3 AK6 AKAP11 AKAP9 AKR1D1 AKT1 AKT3 ALDH1A2 ALDH1L2 ALG12 ALG5 ALG6 ALG8 ALPK3 AMFR AMOTL1 ANAPC5 ANGPT1 ANGPTL1 ANGPTL2 ANGPTL4 ANK2 ANKRD1 ANKRD52 ANOS1 ANP32E ANTKMT ANTXR1 ANTXR2 ANXA7 AP1AR AP2M1 AP3B1 AP3S1 AP5M1 APAF1 APMAP APOA1 APP APPL2 AQP3 ARB2A ARCN1 ARF5 ARFGAP2 ARFIP1 ARG2 ARHGAP18 ARHGAP26 ARHGAP28 ARHGAP31 ARHGAP42 ARHGEF26 ARHGEF39 ARIH2 ARL3 ARL6 ARPC3 ARPP19 ASB10 ASB11 ASB2 ASB7 ASIC1 ASPM ASXL3 ATAD1 ATAD5 ATF4 ATG10 ATG14 ATG16L1 ATG2B ATG3 ATL1 ATP2A2 ATP5F1B ATP5F1C ATP8B2 ATP9A ATXN7 ATXN7L1 AUTS2 B2M B3GLCT B3GNT5 B4GALNT4 B4GALT2 B4GALT4 B4GALT6 BACH2 BAG1 BAG3 BAMBI BANP BAP1 BARD1 BBOX1 BBS4 BCAS3 BCHE BCL10 BCL2L13 BCLAF1 BCLAF3 BEAN1 BEND5 BEST3 BGLAP BICC1 BID BLOC1S2 BMP2K BMP5 BMPER BMS1 BNC2 BNIP3 BNIP3L BPGM BRCA1 BRCA2 BRF1 BRINP1 BRIX1 BRMS1L BSDC1 BSG BTBD2 BTBD6 BTF3L4 BUB1 BUB1B C12orf75 C18orf32 C1D C1S C1orf198 C4orf33 C6orf120 C7 CACNA2D2 CACNG4 CACNG5 CADM1 CALN1 CAMK2A CAMKK2 CAMKMT CAMKV CAMSAP2 CAND2 CAPN3 CAPZB CARD19 CARS1 CASD1 CASK CASQ2 CASS4 CBFA2T3 CBLN2 CBX1 CCDC171 CCDC50 CCDC80 CCDC88A CCNA2 CCNB2 CCND1 CCND2 CCNE2 CCNF CCNG1 CCNK CCNT2 CCNY CD74 CD99 CDC123 CDC20 CDC23 CDC34 CDC42BPB CDC7 CDCA3 CDCA7 CDCA7L CDH11 CDH13 CDH15 CDH2 CDK1 CDK2 CDK2AP1 CDK5RAP2 CDK5RAP3 CDKN1A CDKN3 CDR2 CELF2 CELSR1 CELSR3 CENPA CENPI CENPL CENPM CENPN CENPT CEP112 CEP128 CEP131 CEP250 CEP290 CEP70 CEP83 CEP85 CEP89 CEP95 CERS5 CETP CFAP20 CFAP36 CFD CFL2 CHAF1A CHEK1 CHN1 CHN2 CHORDC1 CHRAC1 CHRD CHRDL1 CHRNA1 CHRNA4 CHST1 CHST10 CHSY1 CHTF18 CIAO2B CIAPIN1 CINP CIP2A CIRBP CIZ1 CKAP2 CKAP4 CKB CKMT2 CLASP1 CLCN1 CLEC19A CLIC4 CLIC5 CLMP CLN6 CLPX CLSPN CLSTN1 CLSTN3 CLTA CLU CMTM3 CNBP CNDP2 CNIH3 CNMD CNN3 CNNM2 CNOT2 CNOT8 CNTN1 CNTNAP1 COBL COL11A1 COL12A1 COL14A1 COL20A1 COL4A2 COL5A1 COLEC12 COMMD10 COMMD2 COPB1 COPB2 COPE COPS5 COPS7A COQ10A COQ9 CORO2B CORO6 COX6A1 CPA6 CPAP CPE CPNE2 CPQ CPSF4 CPSF6 CPTP CPZ CRABP2 CREB3L1 CREB3L2 CRELD2 CRHBP CRISPLD1 CRTAP CSMD2 CSRNP3 CSRP2 CSRP3 CSTF3 CTH CTNNA1 CTNNB1 CTSB CUEDC2 CUL2 CWC22 CWC27 CWF19L2 CXCR5 CYBRD1 CYP17A1 CYP20A1 CYP26B1 CYP7B1 CYRIA CYSTM1 CYYR1 DAAM1 DACT1 DACT2 DAD1 DAPK3 DAPP1 DBN1 DCLK2 DCLRE1A DCLRE1C DCN DCPS DCTD DCTN3 DCTN5 DCX DDHD1 DDOST DDX10 DDX42 DDX49 DDX5 DDX6 DENND1A DENND6A DEPDC1 DEPDC1B DEPTOR DES DGKB DHRS11 DHRS7 DHRS7C DHX33 DIPK1C DIS3 DIS3L DKK3 DLGAP4 DLK1 DLL1 DMRT2 DNAJA1 DNAJA2 DNAJC12 DNAJC7 DNASE1L3 DNER DNM1 DNMT3B DOCK1 DOK6 DOLPP1 DONSON DPP10 DPP6 DPY19L3 DPYSL2 DPYSL3 DPYSL4 DRC4 DRD3 DSCC1 DST DSTN DTD1 DTL DUSP1 DUSP29 DUSP3 DVL3 DYNC1H1 DYNC1I1 DYNC1I2 E2F4 E2F8 EAF2 EBF1 EBF2 EBF3 ECI1 ECRG4 EDA2R EDNRA EEF1A1 EEF1A2 EFHC1 EFNA2 EFNA5 EFNB1 EFTUD2 EGF EGFL6 EHMT1 EIF4A3 EIF4H ELL ELMO3 ELOVL6 ELP6 EME1 EMILIN2 EMSY ENOX2 ENPP3 ENPP6 EPHA3 EPHA7 EPHB1 EPHB2 EPS15L1 ERBB2 ERBB3 ERCC6L ERH ERI1 ERLIN2 ERP44 ESCO1 ESF1 ESR1 ETAA1 ETFDH ETNK1 ETNK2 ETNPPL ETV1 ETV5 EVC EVC2 EVL EXOC4 EXOC7 EXT1 EXT2 EYA1 FAAP100 FABP4 FAM131B FAM13A FAM171A1 FAM174B FAM184B FAM20A FAM20C FAM217B FAM3C FAM89A FAM8A1 FAM91A1 FANCA FANCL FAP FARP1 FARS2 FAT3 FAXC FBLN1 FBP2 FBXL5 FECH FEM1C FERRY3 FEZ1 FGD3 FGF12 FGF13 FGF2 FGF4 FGFR1OP2 FGFRL1 FGL2 FHIP2A FHL1 FHL2 FHL3 FHOD1 FHOD3 FKBP10 FKBP5 FKBP7 FKBP9 FLII FMR1 FN1 FNDC1 FNDC5 FOXG1 FOXO1 FOXP4 FRAS1 FRS2 FRYL FSCN1 FSTL1 FUNDC2 FXR1 FYTTD1 FZD3 G2E3 G3BP2 G6PC2 GAB1 GABBR2 GABPB2 GADD45B GADL1 GALC GALNT1 GALNT10 GALNT12 GALNT17 GALNT18 GALNT2 GAMT GANC GAPVD1 GARNL3 GAS2L3 GATAD1 GATM GCC1 GCSH GDA GFOD2 GFPT1 GFRA1 GFRA4 GGPS1 GGT7 GHRH GINS1 GINS2 GIT1 GKN2 GLB1 GLIS2 GLRX2 GLT1D1 GLT8D2 GLUL GMPPB GMPS GNAI1 GNAI2 GNAQ GNG10 GNG5 GNL2 GNL3 GNPAT GOLGA7 GOT1 GOT2 GPALPP1 GPATCH2 GPC1 GPC4 GPC5 GPC6 GPI GPM6B GPR107 GPR137C GPR18 GPR87 GPX3 GPX7 GPX8 GRID1 GSK3B GSN GSR GSS GTF3C4 GTF3C6 GTSE1 GUCY1A1 GUSB GXYLT2 GYPC HABP4 HADH HAS2 HASPIN HAT1 HAUS1 HAUS8 HBE1 HBEGF HBP1 HDGFL2 HDLBP HEBP1 HECW1 HELLS HENMT1 HERC4 HERPUD1 HERPUD2 HES5 HESX1 HIBADH HIF1A HIF1AN HLA-DMA HM13 HMG20B HMGA2 HMGB2 HMGB3 HMMR HNRNPA2B1 HNRNPA3 HNRNPAB HNRNPH1 HNRNPK HOMER1 HOOK1 HOXA5 HOXA6 HOXB5 HP1BP3 HPCAL1 HPF1 HPS4 HS2ST1 HS6ST1 HSBP1 HSD11B1L HSDL1 HSDL2 HSP90AA1 HSP90AB1 HSPA12A HSPA14 HSPA8 HSPB1 HSPB2 HSPB7 HSPB8 HSPD1 HTATSF1 HVCN1 IDE IDH1 IFT20 IFT56 IFT57 IFT74 IFT81 IGF1 IGF2BP2 IGF2BP3 IGFBP2 IGFBP4 IGSF11 IL17RD IL22RA1 IL2RB ILDR2 ILF2 ILK ILRUN ING3 ING4 INIP INPP5A INSR INTS14 INTS7 INTS8 IQCK IQSEC3 IRAK2 IRF2 ITGA4 ITGA6 ITGB2 ITM2C ITPA ITPKA ITPKB IWS1 JAKMIP1 JAZF1 JMJD6 JPH1 KANK1 KAZALD1 KCNAB1 KCNH6 KCNJ3 KCNK1 KCNN1 KCNN2 KCNQ5 KCNT2 KCTD15 KCTD17 KCTD20 KCTD3 KCTD6 KDELR2 KDELR3 KDM3A KDM8 KERA KHDRBS1 KHDRBS3 KIAA0408 KIAA0753 KICS2 KIF11 KIF14 KIF15 KIF18A KIF18B KIF20A KIF23 KIF25 KIF26A KIF26B KIF2A KIF3B KIF3C KIF5C KIRREL1 KIRREL3 KL KLF12 KLF13 KLF7 KLHDC1 KLHDC8A KLHL14 KLHL15 KLHL22 KLHL40 KNSTRN KPNA2 KRAS KY LAMP5 LARP7 LASP1 LATS1 LBR LCMT1 LCORL LGALS3 LGR5 LHFPL2 LIMA1 LIMCH1 LIMK1 LITAF LMAN1 LMBR1 LMF2 LMNB1 LMNB2 LNPEP LONRF3 LOXHD1 LPP LRCH1 LRIG1 LRIG3 LRP11 LRP8 LRPAP1 LRR1 LRRC17 LRRC28 LRRC49 LRRC59 LRRC73 LRRC75A LRRC75B LRTM1 LSAMP LSM11 LSM14B LSM3 LSM6 LSP1 LTBP1 LTBP2 LUM LUZP1 LYAR MACROH2A1 MAD2L2 MAGI1 MAGI3 MAMDC2 MAML2 MANEA MAP2K5 MAP3K15 MAP3K21 MAP3K4 MAPDA MAPK11 MAPK12 MAPRE3 MARCHF6 MARCKS MARCKSL1 MARK3 MAT1A MATCAP2 MBD3 MBIP MBNL1 MBNL3 MBTPS2 MCC MCM10 MCM3 MCM5 MCM6 MCPH1 MCRIP1 MCTP1 MCUB MDGA2 MDH2 MDK MEAF6 MEAK7 MED1 MED23 MED24 MED27 MED4 MED6 MED9 MELK MEMO1 METRN METRNL METTL14 METTL9 MEX3A MFGE8 MGME1 MIB1 MIB2 MINDY3 MKRN2 MKX MMP2 MMP23B MMP24 MMP27 MMS22L MOB1B MOCOS MOXD1 MPP3 MPPED2 MPST MRM2 MRPL15 MRPL18 MRPL2 MRPL35 MRPL57 MRPS22 MRPS25 MRPS7 MRRF MRS2 MSANTD1 MSH2 MSN MSS51 MSTN MTFMT MTFR1 MTHFD1 MTHFD2 MTM1 MTMR1 MXRA5 MYBBP1A MYBPC1 MYL1 MYL10 MYL2 MYL3 MYL6 MYLK2 MYMK MYO10 MYO1A MYO1B MYO1E MYO7A MYO9A MYOZ1 MYOZ2 NAA50 NAF1 NALF2 NAMPT NAP1L1 NAPRT NARS2 NCALD NCAPG NCAPH NCEH1 NCK2 NCKAP1 NCS1 NDC80 NDFIP1 NDUFAF6 NDUFAF7 NDUFB1 NDUFB10 NECAB1 NECAP2 NEFL NEK4 NEK6 NELFA NELFCD NELL2 NET1 NF1 NFATC1 NFE2L1 NFYC NGFR NHLRC3 NHP2 NHSL1 NIBAN1 NID2 NINJ1 NIP7 NIPA2 NIPSNAP1 NKAIN4 NKD1 NLN NOAZFP NOC2L NOC4L NOCT NOL10 NOTCH2 NOVA1 NPEPL1 NPHP1 NPLOC4 NPM1 NPNT NR1D2 NR2F1 NR2F2 NR6A1 NRAP NRGN NRK NRP2 NRXN3 NSDHL NSL1 NSUN2 NT5C2 NT5DC3 NTAN1 NTAQ1 NTMT2 NTRK3 NUCKS1 NUCLEOLIN NUDT21 NUF2 NUP160 NUP214 NUP37 NUP43 NUP58 NUP85 NUP93 NUSAP1 OAT ODC1 ODF2 OGG1 OGN OLFM1 OLFML2A OPCML ORC2 OSBPL1A OSBPL9 OSTF1 OXLD1 P2RY12 P3H1 P3H4 P4HA1 P4HA3 PABPC1 PACSIN1 PAG1 PAK1 PALLD PALMD PANK2 PANX1 PARD6G PARK7 PARP1 PARP16 PARVB PASK PAX3 PBK PBRM1 PBX1 PCBD1 PCDH18 PCDHGC3 PDE4D PDE6D PDE7B PDE9A PDGFC PDGFD PDIA5 PDK1 PDK4 PDLIM3 PDLIM5 PDZD11 PECR PELI2 PEX10 PEX12 PEX5 PFDN1 PFKFB3 PFKFB4 PGAM1 PGBD5 PGM1 PGM2 PGM2L1 PGM3 PGM5 PGS1 PHAX PHC1 PHF6 PHGDH PHKA1 PHKG1 PHLPP1 PHYH PI15 PI4KA PIAS2 PIF1 PIGF PIGH PIGM PIGQ PIGS PIGT PIGU PIK3R5 PIP4P2 PITX2 PKD2 PKIG PKM PKP2 PLAA PLCB4 PLCD1 PLCG1 PLCH1 PLCH2 PLEKHA8 PLEKHM2 PLEKHO1 PLIN2 PLK1 PLK3 PLK4 PLOD2 PLPBP PLS3 PM20D2 PMCH PMEPA1 PMVK PNN PNPLA2 PNPLA7 POC1B POFUT1 POGLUT1 POGLUT2 POGLUT3 POLA1 POLD3 POLE2 POLE3 POLL POLQ POLR1E POLR1F POLR2C POLR2D POPDC1 POSTN PPA2 PPDPF PPIC PPIE PPIL3 PPIL4 PPIL6 PPM1A PPM1G PPM1J PPM1L PPME1 PPP1CC PPP1R13B PPP1R14C PPP1R15B PPP1R17 PPP1R1C PPP1R27 PPP1R7 PPP2CA PPP2R3B PPP3CA PPP4R1 PPP4R3A PPWD1 PRDM4 PRDM5 PRDX1 PRDX6 PRELID1 PREP PRICKLE1 PRIM1 PRIMA1 PRKAA2 PRKAB2 PRKAR1B PRKCA PRKCI PRKCQ PRMT7 PRMT8 PRPS2 PRPSAP2 PRRC1 PRRX1 PRRX2 PRSS12 PSAT1 PSD2 PSIP1 PSMD10 PSMD4 PSMD7 PSME4 PSMG2 PSPC1 PTBP1 PTGFRN PTGR2 PTH1R PTK2 PTP4A2 PTPDC1 PTPN14 PTPN9 PTPRG PTPRU PTS PTX3 PUF60 PUM3 PXDNL QSOX1 RAB11B RAB11FIP4 RAB31 RAB5B RAB5C RAB6B RAB8A RABEPK RABL6 RAC2 RACGAP1 RACK1 RAD21 RAD51 RAD51AP1 RAD51C RAD52 RAD54L RAD54L2 RALBP1 RAMAC RAP1B RAP1GDS1 RARB RASAL2 RASGEF1C RASL11B RASSF3 RB1 RBBP4 RBBP7 RBBP8 RBM26 RBM33 RBM45 RBM5 RBP5 RBP7 RBPMS2 RCN1 RCOR3 REEP1 REEP3 REPS2 REXO5 RFC3 RFC4 RFFL RFTN2 RGL1 RGMB RGN RGS4 RGS5 RGS7BP RGS9BP RHOA RHOBTB1 RHOC RHOJ RHOQ RHPN1 RIC8A RIF1 RIN3 RMC1 RMND5A RNASEH2B RND2 RNF122 RNF126 RNF220 RNF43 RNPC3 ROBO1 ROCK1 ROR2 RPA1 RPL10A RPL13 RPL22 RPL22L1 RPL24 RPL27 RPL29 RPL3 RPL34 RPL38 RPL3L RPL4 RPL8 RPLP2 RPN2 RPRD1B RPS15A RPS17 RPS2 RPS26 RPS27L RPS3 RPS4X RPS6 RPSA RPUSD4 RREB1 RRM1 RRM2B RRP15 RSL24D1 RSU1 RTKN2 RTTN RUFY1 RUNX1T1 RUVBL1 RWDD3 RYK SAMTOR SAP130 SAP30BP SAP30L SAR1B SARDH SARM1 SART3 SAT1 SAV1 SBF2 SCAMP1 SCCPDH SCD5 SCFD1 SCRN1 SDCCAG8 SDF2L1 SDHB SDK1 SEC11A SEC22B SEC23B SEC24B SEC24D SEC61B SEC62 SEH1L SELENOO SELENOS SEMA3A SEMA3D SEMA4D SEMA5B SEMA6A SEPTIN11 SEPTIN6 SEPTIN7 SEPTIN8 SEPTIN9 SERBP1 SERP1 SESN1 SETBP1 SETD1B SETX SF3A1 SF3A2 SF3B6 SFRP1 SFRP2 SFXN5 SGCD SGCG SGO1 SH2D4B SH3BGRL SH3BP5 SH3GL3 SHISA2 SHQ1 SHROOM2 SIK2 SKA2 SKA3 SKI SKP2 SLA SLBP SLC12A4 SLC13A5 SLC15A2 SLC16A10 SLC16A2 SLC16A3 SLC16A6 SLC17A5 SLC1A4 SLC22A16 SLC25A14 SLC25A17 SLC25A20 SLC25A33 SLC25A38 SLC25A39 SLC25A4 SLC25A5 SLC2A10 SLC2A12 SLC35B4 SLC35E3 SLC35F1 SLC38A10 SLC38A6 SLC44A1 SLC66A3 SLC6A2 SLC6A9 SLC9A9 SLCO5A1 SLIT2 SLX4 SLX4IP SMARCA1 SMARCA5 SMARCB1 SMARCE1 SMC2 SMC3 SMC4 SMC5 SMC6 SMG6 SMPD2 SMPD3 SMTNL2 SMYD5 SNRPA1 SNRPB SNRPD1 SNRPF SNTA1 SNTB1 SNW1 SNX10 SNX11 SNX13 SNX27 SNX5 SNX7 SOAT1 SOBP SORBS2 SORCS2 SORL1 SOS1 SOX8 SPAG16 SPARCL1 SPATS2L SPC25 SPDL1 SPG7 SPOCK3 SPON1 SPON2 SPRED2 SPRTN SPTLC1 SQSTM1 SRF SRGN SRP14 SRP9 SRRM1 SRSF1 SRSF10 SRSF3 SRSF6 SRSF7 SS18 SSR3 ST6GALNAC3 ST6GALNAC5 ST8SIA2 STAM STARD8 STC1 STK11 STK17A STK3 STK32C STMP1 STOML1 STRA6 STT3A STX18 STX2 SUCO SUFU SUMF2 SURF6 SUSD3 SWAP70 SYNM SYNRG SYT1 SYT11 SYT16 SYT6 TAB2 TADA2A TAF15 TAF7 TAF8 TAGLN TAMM41 TAP2 TAPBP TAPBPL TARBP1 TBC1D12 TBC1D19 TBC1D22A TBC1D8B TBCA TBCK TBL3 TBP TBX18 TBX20 TBX3 TCEA2 TCF12 TCF20 TCF3 TCF7L2 TCP1 TCTN2 TCTN3 TEAD1 TERF1 TES TESK1 TEX9 TFEB TFPI2 TGM2 TGS1 THBS2 THBS4 THOC1 THOC7 THRAP3 TICRR TIPE1 TK1 TKT TLL1 TMA16 TMC3 TMC7 TMEM108 TMEM131 TMEM131L TMEM132C TMEM14A TMEM164 TMEM165 TMEM178B TMEM192 TMEM245 TMEM255A TMEM259 TMEM26 TMEM39B TMEM41B TMEM59 TMEM63A TMEM64 TMEM70 TMOD1 TMOD3 TMOD4 TMPO TMTC2 TNFRSF19 TNFRSF21 TNMD TNNC1 TNNC2 TNNI2 TNNT3 TOM1 TOM1L2 TOMM22 TOMM70 TOP2A TOP2B TOR3A TP53I11 TPM2 TPM3 TPST1 TPT1 TPX2 TRA2A TRA2B TRABD2B TRAF4 TRAFD1 TRAIP TRAM2 TRDMT1 TRIB2 TRIM13 TRIM36 TRIM55 TRIM63 TRIM9 TRIP13 TRMT2A TRMT6 TRMT61A TRMU TRPM8 TRUB2 TSC22D1 TSHZ2 TSLIG2 TSPAN12 TSPAN5 TSPO2 TTC39C TTC8 TTF2 TTLL12 TTLL5 TTPAL TTYH2 TTYH3 TUB TUBA1A TUBB6 TUBGCP3 TWSG1 TXN2 TXNDC11 TXNDC5 TXNRD1 TYMS U2SURP UAP1 UAP1L1 UBA2 UBA7 UBASH3B UBE2E2 UBE2F UBE2J2 UBE3D UBE4B UBLCP1 UBQLN4 UBXN2A UBXN2B UCHL1 UCHL5 UCKL1 UCP3 UEVLD UFL1 UFSP2 UGP2 UHRF1 UMPS UNC119 UNC13B UPB1 UPF1 UPF2 UPK1B UPK3A UQCC5 UQCRQ USP1 USP24 USP25 UST UTP11 UTRN VAC14 VASH1 VASH2 VAT1L VAV2 VCAN VGLL3 VGLL4 VIM VPS13D VPS26A VPS9D1 VRK1 VSIG10 VSTM2B VSTM4 VWA2 VWCE VWF WBP1L WBP4 WDFY1 WDPCP WDR12 WDR33 WDR44 WDR59 WDR81 WEE1 WIPF1 WIPI1 WLS WNT5A WWTR1 XKR6 XPO1 XPO7 XRCC4 XRCC5 XRN2 XYLT1 YAP1 YBX1 YDJC YES1 YIPF1 YKT6 YWHAB YWHAE YWHAQ ZBTB16 ZBTB21 ZBTB34 ZC3H15 ZC3HC1 ZCCHC2 ZEB1 ZER1 ZFAND5 ZFPM2 ZFYVE1 ZFYVE21 ZFYVE27 ZFYVE9 ZMPSTE24 ZNF277 ZNF292 ZNF367 ZNF385D ZNF414 ZNF423 ZNF516 ZNF704 ZRANB1 ZUP1 ZZEF1
Column: Table_4.xlsx-D98VSE12_mRNA-gene_name

Genes (732): A2ML1 AARS1 ABAT ABCC4 ABHD18 ABHD2 ABTB3 ACAD9 ACER2 ACKR3 ACOT13 ACOT8 ACTA1 ACTB ACTN2 ACVR2B ADA ADAM12 ADAM19 ADAMTS2 ADCK2 ADCY2 ADGRA1 ADPRH ADRM1 AFAP1L1 AGFG1 AHCY AHSG AKT3 ALDH1A2 ALDH1L2 ALDH6A1 ALG6 ALKBH5 ALPK3 AMPD1 ANGPTL2 ANKRD1 ANOS1 ANP32B ANTKMT APOA1 APPL2 AR ARFGAP2 ARFIP1 ARHGEF10 ARHGEF26 ARID2 ASB10 ASB11 ASB18 ASIC1 ASPM ASXL3 ATG10 ATG14 ATG16L1 ATG2B ATP5F1B ATP5F1C ATP5PB ATP8B2 ATP9A ATXN7 BAIAP2L1 BANP BCAS3 BCHE BCL2L13 BCLAF1 BEAN1 BEST3 BICD1 BNC2 BRCA2 BSDC1 C11orf52 C11orf58 C18orf32 C1QTNF4 C1orf198 C7 CAB39L CACNA2D2 CACNG5 CADM1 CAND2 CAPZB CARS1 CCDC171 CCDC88A CCND1 CCNE1 CD109 CD74 CD9 CDC14B CDC42BPB CDCA7L CDH20 CDH7 CDK11B CDK2 CELSR1 CEMIP CENPT CENPW CEP131 CEP19 CGN CHN1 CHRDL1 CHST1 CHST10 CHST13 CHTF8 CHURC1 CIAO3 CIRBP CKAP2 CKAP4 CKMT2 CLASP1 CLEC19A CLIC5 CLMP CLPX CLSTN1 CMTM3 CNBP CNMD CNOT10 CNOT8 COBL COCH COL11A1 COL12A1 COL14A1 COL23A1 COL4A2 COL6A1 COMTD1 COPB1 COPS5 CORO6 COX6A1 CPE CPNE9 CPQ CPS1 CPZ CRABP2 CRB2 CREB3L1 CREB3L2 CRKL CRTAP CRTC1 CSRP2 CSRP3 CTCF CTNNB1 CTSB CTSS CUEDC2 CWC15 CWC27 CWH43 CXCL14 CYBRD1 CYP7B1 DACH1 DACT1 DCAF6 DCN DCTN3 DCX DDX4 DENND1A DGKH DIPK1C DKK3 DNAJA1 DNER DNMT3B DOCK1 DOCK3 DOK6 DPP10 DPP6 DPYSL4 DST DTNA DUSP26 DUSP29 DYNC1H1 DYNC1I1 E2F4 EBF1 EBF2 EBF3 ECRG4 EDIL3 EDNRA EEF1A2 EEF2 EFCC1 EFHD2 EFNA2 EGFL6 EGLN3 EHD3 EIF4A3 EIF4G2 ELL2 ELP1 ENPP4 ENPP6 EPB41L3 EPHA3 EPHB1 EPN2 EPN3 ERBB3 EWSR1 EXOC4 EXT2 EYA1 F10 FAAP100 FABP5 FAM13A FAM20A FBLN1 FBLN5 FBN2 FBP2 FBXL5 FGFRL1 FHIP2A FHL1 FHL3 FHOD1 FHOD3 FKBP10 FLII FNBP1L FNDC1 FNDC3B FNDC5 FOXO1 FOXP4 FUNDC2 FZD9 G3BP1 GABBR2 GABRP GALNT17 GALNT18 GANC GAR1 GATM GBA2 GDA GFRA4 GGA1 GGT5 GGT7 GLB1 GNA13 GNG5 GNMT GORASP2 GOT1 GOT2 GPD2 GPM6B GPN3 GPR180 GRM7 GSK3B GSN GTSE1 GXYLT2 HAS2 HBP1 HBZ HDGFL2 HERPUD2 HIBADH HIF1AN HIPK2 HLA-DMA HMGA2 HMGB2 HNRNPA0 HNRNPH1 HOMER3 HPF1 HSPA8 HSPB1 HSPB2 HTR2C HYCC1 ID2 IDNK IFT172 IFT81 IGF2BP1 IGF2BP2 IGFBP1 IGFBP2 IGSF11 IL17RD ILK ING4 INPP5A IPO13 IRF2 IRF7 ITGA11 ITGB2 ITIH5 ITM2C JMJD6 JPH3 KANSL1 KBTBD2 KCNG2 KCNJ8 KCNQ5 KCTD15 KCTD20 KERA KIAA0408 KIAA1143 KIAA2013 KIF18B KIF26A KIRREL3 KLHDC1 KLHDC8A KLHL28 KPNA1 KPNA6 LAMB1 LARGE1 LCOR LGI2 LHFPL2 LHPP LIMCH1 LMNB1 LMNB2 LMOD2 LONRF3 LRIG3 LRP11 LRRC17 LRRC49 LSAMP LTBP2 LUM LUZP1 MACROH2A2 MAML2 MANBA MAP2K5 MAP2K6 MAP3K4 MAP3K8 MAP7D1 MAPK12 MAPK9 MAPRE3 MARCHF6 MASP2 MAT1A MBD3 MBNL3 MBTPS2 MCAM MCM3 MCM5 MCM6 MDGA2 MDK ME1 MED9 MEF2A MEMO1 MEX3A MFAP2 MIEN1 MMP15 MMP24 MOCOS MOV10 MPPED2 MPST MSANTD1 MSH6 MSS51 MSTN MTMR1 MXRA5 MYBPC1 MYCBPAP MYCT1 MYL1 MYL10 MYL2 MYL3 MYL6 MYO10 MYOM3 MYOZ2 NAA50 NCALD NCOA1 NDRG3 NET1 NF1 NFIB NFXL1 NFYC NGFR NGLY1 NHSL1 NIT2 NKAIN4 NKD1 NLN NOCT NPEPL1 NPL NR2F1 NR2F2 NRDC NRG1 NRGN NRK NRP2 NTM NTRK2 NUP93 OAZ2 ODF2 OGN OLFM3 OLFML2A OLFML3 OPCML OPTN P3H4 P4HA1 P4HA3 PALD1 PALMD PAPSS1 PARD3 PBRM1 PCSK1 PCYOX1L PDE5A PDE7B PDGFC PDIA5 PDXK PEMT PFKFB3 PFKFB4 PGAM1 PGM1 PGM3 PHC1 PHGDH PHKA1 PHKA2 PHKG1 PHYH PI15 PI4KA PI4KB PIBF1 PIGT PKD2 PKM PKP2 PLEKHM2 PLEKHO1 PLK4 PLOD2 PLSCR5 PLXNB2 PMS2 PMVK PNPLA2 POF1B POGLUT2 POLL POLR2B POPDC1 PPA2 PPDPF PPIC PPM1J PPP1R13B PPP1R14C PPP1R1C PPP2R3B PRDM4 PRDM5 PRDX6 PREP PRICKLE1 PRIMA1 PRKAB2 PRKACB PRKAG2 PRKAR1B PRKCQ PRMT8 PRPF6 PRPS2 PRPSAP2 PRR5 PRRX1 PSD2 PSMC6 PSMD2 PSMD4 PSME4 PTGER3 PTH1R PTPDC1 PTPN21 PUM3 RAB30 RAB5B RAD51C RAD52 RANGAP1 RARB RASA3 RASAL2 RB1 RBM5 RCC2 RCL1 RCN1 RCSD1 REEP1 RFTN2 RGL1 RHBDF1 RHOA RHPN1 RIPK1 RMC1 RNF122 RPL15 RPL22 RPL24 RPL3 RPL32 RPL3L RPS15 RPS2 RPS24 RPS3 RPS4X RPS6KA2 RPUSD4 RRBP1 RRM2B RSPO3 RUNX1T1 SAMTOR SARM1 SDK1 SDK2 SEC62 SEH1L SEMA5B SEPTIN11 SERINC2 SETBP1 SFRP1 SFRP5 SGCG SH3GL3 SIK2 SIRT3 SKI SLBP SLC16A10 SLC16A12 SLC16A2 SLC16A6 SLC20A2 SLC22A5 SLC25A38 SLC25A39 SLC25A4 SLC31A1 SLC35F1 SLC5A1 SLC75A1 SLC7A5 SLCO5A1 SLX4IP SMC2 SMC3 SMC5 SMPD2 SMYD1 SMYD4 SMYD5 SNX10 SNX7 SOD1 SOS1 SOX13 SOX18 SPI1 SPRTN SQSTM1 SRPRA SRSF6 SRSF7 ST6GALNAC3 ST6GALNAC5 STARD8 STAU2 STK17A STK3 STK32C SUCLG2 SUSD3 SVEP1 SYT11 TAFA5 TAPBP TARS3 TBC1D12 TBC1D8B TBP TBX3 TCEA2 TCF20 TCF3 TCTN3 TEAD1 TENT5B TERF1 TEX9 TFEB THBS4 TIAL1 TIAM1 TLCD1 TM6SF1 TMC7 TMED3 TMEM108 TMEM132C TMEM164 TMEM245 TMEM26 TMEM33 TMEM41B TMEM63A TMOD1 TMOD4 TNFRSF19 TNMD TNNC1 TNNT3 TNRC18 TOR1AIP1 TPPP TRABD2B TRAF4 TRDMT1 TRIM36 TRIM63 TRIP13 TRUB2 TSHZ2 TTC21B TTC39C TTYH2 TTYH3 TUB TUBB TUBGCP2 UBE2A UBE2E2 UBE2Q1 UBE4B UBR2 UCKL1 UCP3 UNC13B UPF1 UQCRFS1 UQCRQ UTRN VAV2 VPS26A VRK1 WASF3 WDPCP WDR36 WDR6 WIPI1 WIPI2 WNT4 WNT5A WWP1 XPR1 XRCC5 YKT6 YWHAQ ZFAND5 ZFYVE1 ZFYVE21 ZNF207 ZNF423
Column: Table_4.xlsx-D98VSE17_mRNA-gene_name

Genes (1142): AACS AARS2 ABCA1 ABCA4 ABCB9 ABCC3 ABHD17B ABHD5 ACAD8 ACER2 ACER3 ACOX3 ACSBG1 ACSF2 ACSF3 ACSS3 ACVR1 ADA ADAM23 ADAMTS18 ADAMTS5 ADAMTS6 ADAP2 ADCK2 ADCY3 ADCY8 ADGRA1 ADGRL3 ADGRL4 ADK ADTRP AEBP2 AGBL4 AGGF1 AGMO AHI1 AKAIN1 AKR1D1 ALB ALCAM ALDH1A2 ALG14 ALPK1 ALS2CL ALX1 AMFR AMN1 ANAPC10 ANK3 ANKMY1 ANKRD16 ANKRD33B ANKRD55 ANKRD6 ANKS1B ANKS6 ANOS1 ANTXR2 ANXA13 AOX1 AP1S3 AP2A2 APAF1 APBA2 APELA APLF ARAP2 ARB2A ARFGEF2 ARFGEF3 ARG2 ARHGAP15 ARHGAP21 ARHGAP32 ARID5B ARL13B ARL3 ARMC1 ARMC3 ARSK ASAP2 ASB1 ASPH ATCAY ATG10 ATG5 ATP10A ATP10D ATP11B ATP2C1 ATP6V1G3 ATPSCKMT ATRN AUTS2 AVL9 AXDND1 B3GALNT2 B3GAT2 B4GALT4 B4GALT6 BACE2 BAIAP2 BAIAP2L1 BAMBI BANK1 BARD1 BBOX1 BBS4 BCL2 BEGAIN BEST4 BICD1 BID BLNK BMP3 BMP7 BMPER BMS1 BNC2 BORCS5 BRF1 BRINP3 BRIP1 BRSK2 BRWD3 BSN BTBD19 C12orf75 C1D C1orf146 C1orf21 C2orf76 C3AR1 C3orf70 C5 C6orf163 C8B C9orf85 CA12 CA4 CAAP1 CACNA1B CACNA1D CACNA1E CACNA1G CACNA2D1 CACNA2D3 CACNG1 CACNG4 CADM1 CADM2 CALCR CALCRL CAMKK1 CAMKMT CAMTA1 CAPN7 CAPS2 CARMIL1 CASK CAVIN1 CCDC102B CCDC170 CCDC18 CCDC181 CCDC3 CCDC39 CCDC60 CCDC91 CCNJL CD226 CD8A CDC123 CDC16 CDC42BPA CDC42SE2 CDC7 CDCP1 CDH13 CDH18 CDH2 CDH8 CDIN1 CDK15 CDK5RAP2 CDKL2 CDKL5 CDPF1 CDR2 CDR2L CENPM CEP112 CEP128 CEP55 CEP85L CERS3 CERS6 CETN3 CFAP91 CHCHD3 CHRDL1 CHRM3 CHRNA3 CHRNA6 CHST11 CHST8 CHST9 CHSY3 CIMIP2A CIMIP5 CLASP2 CLBA1 CLDN1 CLSTN2 CLVS2 CMTM6 CMTM7 CNGA3 CNGB3 CNIH3 CNNM1 CNTFR CNTNAP5 CNTRL COA7 COL15A1 COL3A1 COL9A1 COMMD10 COPA CORIN COX10 CPNE4 CPPED1 CRACD CRADD CREB3L2 CREB3L3 CREB5 CREM CRIM1 CRLF2 CSGALNACT1 CSMD1 CSMD2 CSMD3 CSNK1A1 CSRNP3 CSRP1 CTCF CTDP1 CTNNA3 CWC22 CYP2R1 CYP39A1 CYP7B1 CYRIB CYYR1 CZIB DACH2 DAPK3 DCLRE1C DDX10 DDX18 DENND1B DENND3 DEPDC1 DEUP1 DGKB DGKH DGKI DGKQ DHRSX DHTKD1 DIP2B DLG3 DLGAP2 DLGAP4 DMD DMRT1 DNAH5 DNAH7 DNAH9 DNAJC11 DNER DNM1L DNMT3B DNPEP DOCK3 DOCK9 DOK6 DOLPP1 DPF3 DPH5 DPYD DRC11 DRC8 DRC9 DST DTWD2 DYNC1I1 DYNC1LI1 EAPP EBF2 EDNRA EEFSEC EFCAB5 EFCC1 EIF2B1 ELAVL4 ELK3 ELL2 ELOVL6 ELP4 EMC2 EPAS1 EPGN EPHA5 EPHA7 EPS15L1 ERC1 ERC2 ERCC4 ERICH1 ERMP1 ERN1 ESRRB ESRRG EVC2 EXOC4 EXOSC3 F2R F9 FABP6 FAH FAM13A FAM161B FAM168A FAM180A FAM184A FAM184B FAM89A FANCA FANCC FARS2 FASLG FAXDC2 FBLN1 FBXL13 FBXL2 FBXO5 FBXW7 FCHSD2 FER1L6 FERMT1 FGD3 FGF10 FGF12 FGF18 FGFR3 FGGY FHIT FIG4 FKBP1B FNBP1 FNBP1L FNDC3B FOLH1 FOXO3 FRMD3 FRRS1 FRY FSHR FSTL1 FSTL5 FTO FUNDC1 G6PC2 GABRB2 GABRR3 GADL1 GALC GALNT14 GALNT18 GALNT7 GALNT9 GAS2 GBE1 GCHFR GGACT GJA1 GLIS1 GLMN GLRB GLT1D1 GNAL GNAT3 GPATCH1 GPATCH2 GPC1 GPC5 GPC6 GPER1 GPHN GPR137C GPR146 GPR158 GPR176 GPR20 GREB1 GRIA4 GRID1 GRIK4 GRIP2 GRK5 GSTCD GTF2F2 GUCY2C HABP4 HCN1 HDAC9 HDC HECW1 HERC1 HERC2 HEXB HFM1 HGF HHAT HHIP HHIPL1 HIBADH HLCS HLX HMGCLL1 HOMER1 HOOK1 HOXA10 HOXA4 HPCAL1 HS3ST5 HS6ST2 HTR2C HTR7 ICA1 IFNGR1 IFT38 IFT43 IFT56 IFT74 IGF1 IGF2BP1 IGSF10 IGSF21 IL16 IL1RAPL1 IL31RA IMPG2 INHBA INPP4B INSC IQCB1 IRAG2 ITFG1 ITGA2 ITGAV ITGB8 JAKMIP1 JAZF1 JMJD1C KALRN KATNIP KBTBD4 KCND3 KCNIP4 KCNJ6 KCNK1 KCNK13 KCNK3 KCNMB4 KCNN2 KCNQ1 KCNQ2 KCNQ5 KCNT2 KCTD1 KCTD18 KCTD6 KDM2B KDM8 KHDRBS2 KIAA0319 KIAA1143 KIAA1328 KIF14 KIF25 KIF26B KIF2A KIF9 KIRREL3 KIZ KL KLF11 KLF13 KLHL14 KLHL15 KLHL17 KLHL2 KLHL22 KLHL3 KLHL31 KLHL34 KLHL4 KSR1 KTN1 L3MBTL1 LAMA1 LAMB4 LCA5L LCMT2 LDB2 LGALS8 LGALSL LGI1 LGR5 LHFPL2 LIMD1 LIMD2 LIPC LMBR1 LMNB2 LMO4 LMX1A LMX1B LNX1 LOXHD1 LPAR4 LPCAT2 LPCAT3 LRCH1 LRP1B LRP8 LRPAP1 LRRC56 LRRC7 LRRC75A LRRTM3 LSAMP LSM8 LTK LUZP2 LYPLAL1 MAL MAML3 MAN1A1 MAOA MAP2K5 MAP3K13 MAP3K21 MAP3K5 MAP7 MAPK10 MAPK11 MAPK12 MAPKAPK3 MARCHF3 MARCHF4 MARK1 MB21D2 MBLAC2 MCC MCF2L2 MCM10 MCPH1 MCTP1 MCU MED4 MEGF11 MEI1 METAP1D METRNL METTL15 METTL16 METTL24 METTL8 MFSD2A MFSD2B MGAT4A MGAT4B MGAT4D MGLL MIB2 MICALL2 MICU3 MINDY3 MINDY4B MKNK1 MKRN2 MKX MLLT10 MMACHC MMRN1 MMS22L MPP7 MPPED1 MRC1 MRPL14 MRPS5 MRPS6 MRS2 MSH2 MSRA MTBP MTMR4 MTNR1A MTRF1 MTRF1L MTTP MTX2 MYBL1 MYBPC1 MYBPC3 MYLK3 MYO3A MYO3B MYO7A MYOF MYSM1 NAF1 NALCN NARS2 NCAM1 NCAPG2 NCEH1 NCKIPSD NCMAP NCOA1 NEBL NECAB2 NEO1 NFATC1 NFATC3 NFKBIZ NINJ2 NIPA1 NIPAL2 NKD1 NKTR NME7 NMNAT3 NOVA1 NPAS2 NPAS3 NPNT NPRL3 NRBF2 NRCAM NRG1 NRN1 NRXN3 NSMAF NT5C2 NTF3 NUP188 NVL NXPH2 OBI1 OBSCN OLFM3 OPN3 ORC3 ORC5 OSBPL3 OSBPL8 OSGIN1 OSTF1 OSTM1 OTOG OTUD7B OVOL2 PACC1 PACRG PAH PARD3 PARD6G PARG PARVB PAWR PAX9 PCDH15 PCDH7 PCDH9 PCDHA3 PCDHGA4 PCGF6 PCIF1 PCNX1 PCNX2 PCSK2 PCTP PDC PDE1A PDE1C PDE3A PDE4D PDE6C PDE7B PDE9A PDGFC PDZRN4 PEX12 PEX2 PHACTR2 PHF2 PIAS1 PIBF1 PICALM PID1 PIGH PIK3C2G PIP4P2 PIP5K1B PKHD1 PKN2 PKP2 PLA2G4F PLA2G7 PLCB1 PLCB4 PLCG2 PLCH1 PLCH2 PLCL1 PLD5 PLEKHA3 PLEKHD1 PLEKHH2 PLEKHM3 PLN PLPP4 PLPPR4 PLS1 PNISR PNPLA4 POC1B POC5 POLR2K POLR3G POP1 POT1 POU6F2 PPARG PPCDC PPFIA2 PPFIA4 PPHLN1 PPIH PPIP5K1 PPM1K PPP1CC PPP1R14C PPP1R1C PPP1R36 PPP2CB PPP2R5A PPP4R4 PRDM5 PRKACB PRKAG2 PRKCB PRKCD PRKD1 PRKG1 PRLR PRPF3 PRPS2 PRR16 PRRX1 PSMG4 PTBP3 PTCHD3 PTH1R PTPRJ PTPRZ1 PUDP PUF60 PUM1 PURA PWWP2B PXDC1 PXYLP1 PYM1 PYROXD1 QKI QTGAL RAB11FIP3 RAB12 RAB27A RAB28 RAB32 RABGAP1L RAD51B RAD54L RALYL RAMP1 RAMP3 RAP1GAP2 RAPGEF2 RAPGEF4 RARB RARRES1 RASA3 RASSF9 RBBP8 RBFA RBFOX3 RBM20 RBP1 RBPJL RBX1 RCN2 REC114 REXO1 RFC1 RGS17 RGS19 RGS2 RGS20 RGS6 RHOBTB1 RHOJ RHOQ RHPN2 RIC3 RIMS1 RIMS2 RIN2 RIN3 RIPK2 RMDN3 RNF11 RNF121 RNF180 RNF220 RNFT2 RNLS RORA RPL8 RPS6KA2 RRM2B RSPO2 RSPO3 RTKN2 RTN1 RTN4IP1 RTTN RUNDC3B RUNX1 RUNX2 RXFP1 SAG SAP30BP SATB2 SBF2 SBK2 SBSPON SCD SCD5 SCG5 SCML2 SCN8A SDCCAG8 SDHAF3 SELENOF SERHL2 SERINC5 SFMBT1 SFRP4 SGCZ SGPP1 SGSM2 SH2D4A SH2D4B SH3D19 SH3GL2 SH3GL3 SHC3 SHOC1 SIDT1 SIM2 SKA3 SKAP2 SLC15A2 SLC1A1 SLC22A15 SLC24A2 SLC24A3 SLC25A21 SLC25A26 SLC2A9 SLC30A1 SLC35F2 SLC35F3 SLC35F4 SLC36A4 SLC38A8 SLC38A9 SLC39A9 SLC44A3 SLC45A3 SLC45A4 SLC46A3 SLC49A3 SLC49A4 SLC4A10 SLC4A11 SLC4A9 SLC5A1 SLC5A10 SLC60A1 SLC66A3 SLC7A11 SLC7A2 SLC8A3 SLC9A9 SLC9D1 SLK SLX4IP SMAD6 SMC5 SMCHD1 SMCO4 SMOC1 SMYD3 SNAP25 SNTG1 SNX10 SORCS1 SORCS2 SORCS3 SORL1 SPAG1 SPAG16 SPAG6 SPATA6 SPATS2L SPC25 SPHKAP SPIC SPMIP2 SPOCK3 SPR SPRY2 SPSB4 SPTBN5 SPTSSA SRD5A1 SRFBP1 SRMS ST6GALNAC1 STAC STAP1 STARD5 STK32C STK38L STK39 STMP1 STS STX18 STXBP5 STXBP5L STXBP6 SUGCT SUPT20H SUPT3H SVEP1 SWAP70 SYBU SYN2 SYNDIG1L SYT1 SYT10 SYT14 SYT9 TAFA5 TASOR TASP1 TBC1D1 TBC1D14 TBC1D19 TBC1D30 TBC1D31 TBC1D7 TBCA TBX20 TBX5 TBXAS1 TCEANC TCERG1L TCF12 TCP11L2 TDRD3 TDRD9 TDRP TEC TEDC1 TEF TENM3 TES TEX11 TEX2 TEX9 THADA THAP12 THAP5 THRB THSD4 THSD7A TJP1 TLE1 TLL1 TLR3 TMC1 TMC5 TMCO4 TMEM117 TMEM123 TMEM132B TMEM163 TMEM175 TMEM178B TMEM242 TMEM245 TMEM254 TMEM255B TMEM260 TMEM263 TMEM267 TMEM33 TMEM47 TMEM67 TMPRSS3 TMPRSS7 TMTC1 TMX4 TNFAIP8 TNFRSF19 TNKS TNN TOLLIP TPCN2 TPGS2 TPK1 TRA2A TRABD2B TRAF5 TRAPPC3L TRAT1 TRIM36 TRIM9 TRIO TRIP13 TRMT10C TRPC6 TRUB1 TSPAN5 TSPAN9 TSPEAR TSPOAP1 TTC29 TTC3 TTC33 TTC38 TTC7A TTC8 TTC9 TTF2 TUFT1 TUSC3 TVP23A TXNL1 TYW5 UBE2H UBE2L3 UBE2O UBE2QL1 UBE2V2 UBE3D UBTD1 UBXN2B UNC13C UNC5C UNC79 UPK1B UPP1 UQCRFS1 UROC1 USP12 USP34 USP48 UVSSA UXS1 VAT1L VAV3 VEGFD VIPR1 VPS13C VRK1 VWA3B VWC2L WDPCP WDR1 WDR27 WDR3 WIPF3 WNT9A XKR4 XPNPEP2 XPO6 XRCC4 XYLB YES1 YY1 ZBTB44 ZC3H3 ZC3HC1 ZCCHC4 ZCCHC9 ZDHHC17 ZDHHC21 ZFAND1 ZFAND3 ZIC4 ZMYND12 ZNF277 ZNF281 ZNF385C ZNF385D ZNF618 ZNF704 ZNF804A ZNF804B
Column: Table_3.XLSX-Sheet1-Unnamed_13
Caption: did not have all the characteristics of lncRNAs. Our pipeline yielded 14,793 lncRNA transcripts (**Supplementary Table 3**)  The lncRNA transcripts identified in this study. (XLSX)  Click here for additional data file

Paper: PMC8141850 (part 3 of 4)
